Paper: PMC12580468
Source: Rummagene, which extracts columns of genes from supplementary tables. Genes are given as human symbols even where the study used another organism, and not in the table's order.

Column: JNE-37-e70094-s002.pdf-5-Gene
Genes (12): VCL, ITGA9, ITGA3, COL6A2, CCL3, PLAT, GAPDH, LAMA5, DCN, NOTCH1, COL12A1, NCSTN

Column: JNE-37-e70094-s002.pdf-10-Unnamed_1
Genes (25): THBS2, SERPINE1, PLAU, ITGB8, COL3A1, MMP9, PLAT, MMP3, CCL3, ITGA1, SMAD6, ITGA3, THBS1, ITGA2, TGFB2, VEGFA, IL5, ITGB3, PDGFB, ACTB, SMAD7, IL1A, LOX, IL1B, SERPINA1
